Paper: PMC12730669
Gene lists read by software from the paper's tables and supplementary files (Rummagene). Names were converted to human gene symbols, whatever the organism studied; row order is not kept.

Column: cancers-17-03995.nxml-Table_3-Gene_Function
Genes (103): ATM, MLH1, MGMT, CNOT6, CYBA, FGFR4, LIG3, CYP1A1, P2RX7, ERBB2, CORO2A, CAT, MBD4, SMAD2, PPARG, MSH6, CNOT4, ERCC4, LTA, IL6, LIG4, CDKN1A, NOS3, MSH2, FCGR3A, ICAM5, CCND1, VEGFA, PTEN, NBN, OGG1, TYMS, DDX20, CTNNB1, EXO1, NOS2, CYP2A6, TERT, XRCC5, GPX1, IL10, IL4, TGFB1, CXCL8, CASP9, FPR1, RECQL, APEX1, USP20, RAD51, AKT2, XRCC1, CHEK1, TLR1, RFLNA, FCGR2A, SMAD3, MT-ND3, IL13, TNRC6B, GSTT1, PIK3CA, KRAS, UMPS, CASP10, EREG, BAX, GSTP1, SOD3, EGFR, DGCR8, HAVCR2, CHEK2, CASP3, MTOR, MPO, MED4, OR2T4, ZNF350, IGF1, PTGS1, AREG, NFE2L2, IL1B, FGF2, MTHFR, SMAD5, EGF, CASP8, PARP1, RAD52, NFKB1, TNRC6A, TP73, XRCC3, ABCC2, ASZ1, DICER1, ERCC1, DROSHA, BRCA1, MDM2, XPA

Column: cancers-17-03995.nxml-Table_4-Genes
Genes (18): GSTP1, EGFR, CORO2A, AREG, MTHFR, KRAS, SMAD3, SOD2, TYMS, CCND1, OGG1, XRCC1, TERT, ERCC1, EGF, IL13, DROSHA, FPR1
